Paper: PMC4969711
Gene lists read by software from the paper's tables and supplementary files (Rummagene). Names were converted to human gene symbols, whatever the organism studied; row order is not kept.

Column: blc-2-blc160054.nxml--Gene_symbol
Caption: found evidence that 161 proteins have been investigated as urinary biomarkers for bladder cancer (**Table 1**)  Summary of unequivocal biomarker studies. For proteins with multiple studies, sensitivity and specificity are presented as means weighted according to sample size in each study. #indicates potentially several genes. NMP22, BTA and UBC data include studies using quantitative and point-of-care versions of the assaySERPINA1ANGAPOA4AMFRTGFBIBTA#S100A8 &S100A9CTSBCTSLCCL18BSGCEACAM1CLUCORO1AKRT19PARK7EN2FGA &FGBFN1NUMA1PDGFRBF2REG1ASEMG2STMN1KRT8 &KRT18SNCG
Genes (23): F2, CTSL, KRT19, APOA4, TGFBI, SERPINA1, SNCG, CLU, CEACAM1, PARK7, CCL18, SEMG2, CORO1A, ANG, NUMA1, EN2, FN1, REG1A, PDGFRB, AMFR, CTSB, STMN1, BSG
